Paper: PMC11500415
Gene lists read by software from the paper's tables and supplementary files (Rummagene). Names were converted to human gene symbols, whatever the organism studied; row order is not kept.

Column: 41467_2024_53214_MOESM7_ESM.xlsx-Fig_6e-Unnamed_7; 41467_2024_53214_MOESM7_ESM.xlsx-Fig_6f-Unnamed_7; 41467_2024_53214_MOESM7_ESM.xlsx-Fig_6g-Unnamed_7; 41467_2024_53214_MOESM7_ESM.xlsx-Fig_6h-Unnamed_7; 41467_2024_53214_MOESM7_ESM.xlsx-Fig_S9a-Unnamed_7; and 3 more
Genes (5): RLN2, F2, PLEKHM1, DIO2, C2

Column: 41467_2024_53214_MOESM7_ESM.xlsx-Fig_7c-Unnamed_7; 41467_2024_53214_MOESM7_ESM.xlsx-Fig_S9c-Unnamed_7
Genes (9): F5, ARHGEF15, RLN2, MAB21L3, DIO2, C2, F2, PLEKHM1, C5
